Paper: PMC9822106 (part 36 of 178)
Source: Rummagene, which extracts columns of genes from supplementary tables. Genes are given as human symbols even where the study used another organism, and not in the table's order.

Column: pcbi.1010761.s009.xlsx-Endo_GEMs-V3947
Genes (23): ZNF277, PHF7, SETDB2, WWP1, YY2, NT5C2, TLE1, C6orf47, SCLT1, SOX4, UBN2, ARHGAP19, FBXO21, SNN, JADE1, CDC42EP3, CLIP4, SLCO4A1, EZH1, MMP9, RENBP, C2orf76, PTBP2

Column: pcbi.1010761.s009.xlsx-Endo_GEMs-V3948
Genes (26): ZNF354B, RFX7, CYRIA, ARB2A, CCL17, MTMR4, HERC2, TACSTD2, RAPGEF3, FLOT2, RNF41, TRMT10C, TANGO6, KRABD2, HERC5, OAS2, AMY2B, ATXN7L1, ANGPTL2, CSRP2, FBXW7, DYNC1LI2, KCTD20, COCH, FZD10, SECISBP2L

Column: pcbi.1010761.s009.xlsx-Endo_GEMs-V3949
Genes (25): ZNF143, EMCN, PDPK1, ABHD10, MAPK8IP3, LIMK1, RASSF3, KLHDC7B, PDE4D, MICA, H2AC25, HERC3, LAPTM4A, CSGALNACT2, MED29, CCDC91, HYAL2, SLC2A3, SFR1, ZMYM3, ATMIN, GDPD1, SLC18B1, RCSD1, OSBPL7

Column: pcbi.1010761.s009.xlsx-Endo_GEMs-V3950
Genes (26): GSN, DAPL1, HERC4, MT1G, CLIC3, POMC, COXFA4L2, CSAD, FOXK1, APOL2, CLN3, CCDC9, MYBL1, ZNF383, TMEM87B, IPCEF1, CCDC142, RASA3, LAT2, P4HTM, NUP43, AFF1, MYEF2, SDE2, AP3S2, ETV2

Column: pcbi.1010761.s009.xlsx-Endo_GEMs-V3951
Genes (24): MCM7, CD22, YOD1, QTGAL, MXRA8, GBP5, ATAD2, PHF6, APOBEC3C, PODXL, TBX1, HTT, POLK, PDE2A, SS18L1, AGFG1, TRPM2, LYPLAL1, PLOD2, ZSWIM1, ZNF687, GPATCH1, RAB11FIP4, GJA1

Column: pcbi.1010761.s009.xlsx-Endo_GEMs-V3952
Genes (28): AOPEP, WASHC1, MXRA8, PPP2R5A, RNF170, NRP2, ANKRD42, ZNF410, POC5, VRK3, NATD1, PHTF2, CSNK1G3, THUMPD1, ADAMTS2, ZNF551, IRAK1, RUNDC1, PAQR3, LRIG1, SELENOO, DIPK2A, STXBP5, RBSN, TRIM21, BORCS5, WDR89, SOS1

Column: pcbi.1010761.s009.xlsx-Endo_GEMs-V3953
Genes (23): ZNF786, WDR37, FXYD2, ITIH5, THSD1, SLCO2B1, CMTR2, ZNF738, KMT2B, H2BC5, LRP1, FZD10, USP35, RASSF3, PKN2, SCN1B, DUSP28, CYB5D2, EGLN1, DERL3, GMFB, CABP4, CCND2

Column: pcbi.1010761.s009.xlsx-Endo_GEMs-V3954
Genes (25): USP4, CUX1, MUC4, MYLK, NUP43, EXOC4, TFE3, FNDC3B, NID1, ADA, ZMYND11, PTPRB, AZI2, NFYA, TRAPPC5, DUSP28, MROH1, CEBPB, CCDC3, ASCC3, ABCD1, KLK11, RDH5, C1QA, DCP1A

Column: pcbi.1010761.s009.xlsx-Endo_GEMs-V3955
Genes (27): ZNFX1, LRRC8D, SOCS5, RHOQ, CHST13, DGAT2, FBN1, MAN1C1, C1orf54, POLRMT, HNRNPLL, DIP2B, RALGDS, TMED5, TTC21B, NPRL2, ZNF879, CNN3, SLF2, APOOL, PLAC9, ASGR1, AQP3, MAP3K7, ZNF587B, ZNF43, ENDOV

Column: pcbi.1010761.s009.xlsx-Endo_GEMs-V3956
Genes (27): NEU1, PHKG1, PATL2, BMAL1, TCAP, PDE9A, RNPC3, ADTRP, ZNF75A, DPP8, FYRD1, BCLAF3, OTUD1, PIM2, RDH10, ZNF382, HSPB8, SIPA1L1, RASA2, STAM, UAP1, VIRMA, PRKX, ZNF525, ULK4, TOR1AIP2, ZNF808

Column: pcbi.1010761.s009.xlsx-Endo_GEMs-V3957
Genes (28): CSF1, DENND6A, GLMN, CKLF, AQP1, ST3GAL5, TADA2B, ZEB2, FST, GOLGA7B, OSBPL7, ABCC1, TBX1, KLHL28, MYO15B, TMEM106B, CSF1R, NOP9, LYRM1, CEP135, SFMBT2, KDM1B, NOMO3, ACAP3, MAN1C1, VPS13B, AREL1, FKBP11

Column: pcbi.1010761.s009.xlsx-Endo_GEMs-V3958
Genes (26): NFKB1, NDST2, IRF7, HOXD8, DAPK2, ROBO4, LPIN2, CLSTN1, TMEM135, IQSEC1, CCDC126, ADAM12, APOBR, MDK, ECHDC2, ARL8A, BTBD7, RSAD1, ZFP14, SORL1, ZNF566, TSC22D2, CCN2, SH2B3, ANKRD13A, COX18

Column: pcbi.1010761.s009.xlsx-Endo_GEMs-V3959
Genes (25): DDIT3, SERAC1, ALKBH6, DIPK2A, ERGIC1, KIAA2013, MAN2B1, FAM228B, ZNF395, GNLY, CNPPD1, MNT, MRC1, CHM, CCL4L2, ARMC5, GGT5, TPRN, LRCH3, ANKAR, GTF2IRD2B, BAZ2B, MAML2, C1GALT1, ZNF830

Column: pcbi.1010761.s009.xlsx-Endo_GEMs-V3960
Genes (25): ERCC6L2, TDRD9, RAPGEF6, FAM110A, CLCN7, STXBP5, FNDC3A, ARSD, RMND5A, DENND6A, DENND6B, HPS1, KIF3A, PTAR1, FBXO42, PPIL2, MEGF9, NT5C2, CTBS, PPM1A, TRIOBP, PGBD4, GNPAT, NF1, GJB6

Column: pcbi.1010761.s009.xlsx-Endo_GEMs-V3961
Genes (24): C15orf40, EIF2AK3, MITF, SLC16A3, ACSM3, ZNF74, SNTB1, B4GALT5, H1-2, MTMR4, ZNF222, CAMK2D, SUPT6H, MLC1, BBS9, KRT6A, EAF2, JAK2, ATXN7L1, GLUL, CALML5, LIX1L, OTUD5, SLFN11

Column: pcbi.1010761.s009.xlsx-Endo_GEMs-V3962
Genes (27): LETMD1, MSH3, WASHC4, DGCR2, SMAD7, RNF125, PXN, BACH2, AQP3, RBKS, CLEC7A, CUL4B, ZNF83, AHCYL2, VMAC, LACTB, ZMAT1, MAP1A, RFX3, ITCH, THADA, PGM2L1, CTC1, SPMIP8, IER3, SLC7A6OS, LMTK1

Column: pcbi.1010761.s009.xlsx-Endo_GEMs-V3963
Genes (26): FLCN, NKAPD1, PROX1, POU5F2, LINS1, RHPN1, MSMP, MFGE8, RAD54L2, ZNF182, R3HDM1, SERPINB3, UBXN11, ZNF592, STRN4, PLCH2, ZC3H18, COL4A1, CLIP4, OTULIN, EIF5A2, PRKCH, MLH3, NCBP3, MZB1, PROB1

Column: pcbi.1010761.s009.xlsx-Endo_GEMs-V3964
Genes (25): C2CD2L, CD69, KDM4C, DUOX2, GTPBP2, NPC1, CPSF2, HELQ, EFNA5, IGIP, GNS, HECTD4, EXOC4, CDH11, BAG3, ZNF529, TBC1D9, ATG13, HARBI1, KIDINS220, PDPN, SLC16A11, USP10, MTMR10, TNFSF14

Column: pcbi.1010761.s009.xlsx-Endo_GEMs-V3965
Genes (23): ZNF708, TMEM40, CAPRIN2, SERPINB9, GNG8, GIMAP5, TM6SF1, NOL4L, MED13, CNST, NEO1, SMIM8, UBA7, SCN3B, ZBTB26, CREB1, SNX27, ARID2, ZNF37A, PCYT1A, ELF4, DENND5A, ZNF646

Column: pcbi.1010761.s009.xlsx-Endo_GEMs-V3966
Genes (25): LIPT1, AK9, TMEM164, UGGT1, ZNF582, MAFK, FOS, PRKAB2, DKK3, SLC7A5, DYNLL2, KMT2C, RBM33, GPR183, RAD54L2, ERMAP, FBXL20, ZNF236, CEACAM1, TECPR1, CDS2, ST6GALNAC3, DDX60L, TUBA1A, USP12

Column: pcbi.1010761.s009.xlsx-Endo_GEMs-V3967
Genes (24): PPIF, RAB20, TTLL3, MEF2D, SEMA3A, ZNF557, CNOT8, ARAP1, COL6A1, MDK, MALL, ZNF813, USPL1, SELL, UBXN7, CCDC97, TP53INP1, RAB11FIP2, RSKR, TATDN2, FXYD6, PCSK5, AXL, GEMIN7

Column: pcbi.1010761.s009.xlsx-Endo_GEMs-V3968
Genes (25): HERC4, WDR7, KLHDC1, RBL1, FBXL5, TUBB2B, FLVCR1, CBFA2T2, KLHL17, TNFRSF18, ZNF484, SOX18, FSCN1, BRD10, IFI6, KLHL26, PARP6, NIPAL3, MROH1, ZNF678, CENPC, PPP1R3E, NCOA6, HEXD, CRIP2

Column: pcbi.1010761.s009.xlsx-Endo_GEMs-V3969
Genes (28): LEAP2, DAPK2, CLDN15, ATP8A1, SOS2, ATP13A2, SKI, PIEZO1, WDR54, RELL2, RAPGEF3, CADM1, RDH5, CNKSR3, PRICKLE4, FBXL3, CIITA, PIK3C2A, ZNF441, USP47, SIPA1L3, LPCAT4, RBP7, ZEB2, AKT3, CCDC28A, CCDC32, ZNF738

Column: pcbi.1010761.s009.xlsx-Endo_GEMs-V3970
Genes (24): GPANK1, LIPE, CXorf65, NT5C2, DAAM1, MYEF2, SERTAD2, FBXL5, RAB20, YOD1, GRB10, NAGA, CLCA2, CTBP1, CCDC32, RARRES1, DPT, IGF1, VPS13C, SPSB2, KCTD12, ZSWIM4, OTUD1, TBC1D9

Column: pcbi.1010761.s009.xlsx-Endo_GEMs-V3971
Genes (26): ZNF264, ZRSR2, TUBA1C, MAP1LC3B2, GZMB, ENO2, EML3, GALNT2, LIPE, ATF7IP2, PATL1, ARL8A, ZNF420, RIF1, ZNF689, PTPRB, RAB20, POLR3A, FAP, SLC9A8, FBXO9, JAZF1, SCAMP1, GARRE1, FAM13A, DMXL2

Column: pcbi.1010761.s009.xlsx-Endo_GEMs-V3972
Genes (24): ABCA1, TRAPPC11, STK11, MAPRE2, BATF3, TRIOBP, PLEK, CLCN6, JDP2, VTI1A, FLT1, C2CD3, ORC2, LGMN, PRDM1, DPY19L3, C2orf68, PASK, NAIP, NPW, SPINT1, CREB1, PRKACB, SERPINB8

Column: pcbi.1010761.s009.xlsx-Endo_GEMs-V3973
Genes (25): R3HCC1L, TMLHE, USF1, CTSS, ATF1, PEAR1, LCAT, UBLCP1, MIGA1, CHN1, OCLN, ZNF814, RTN1, DENND2D, ASB2, NRP1, MSL2, TMEM209, TRIM66, DSE, SERF1A, RFNG, IFI30, HEMK1, SLCO2A1

Column: pcbi.1010761.s009.xlsx-Endo_GEMs-V3974
Genes (25): IL32, SOS1, ZSWIM1, DUSP14, NRIP1, IGIP, CDH11, SERPINB5, PPP1R15B, SELE, ADGRF5, DPF2, RNF14, SH2B3, BMI1, THBS4, TMEM116, S100A7, MMP25, SEC24A, CYRIA, BEX4, SLC25A42, LRRC8C, GDF11

Column: pcbi.1010761.s009.xlsx-Endo_GEMs-V3975
Genes (25): CHD1L, LMTK3, HINFP, ZNF665, USP21, PBX3, ZDHHC17, PPP1R3F, CENPW, TRAPPC11, NAA40, PGBD2, HIVEP2, PDE4DIP, ZBTB39, CCDC80, GALNT10, AKT3, VWF, C11orf96, HSPH1, CLEC2D, DRC12, SLC7A6, ST6GALNAC6

Column: pcbi.1010761.s009.xlsx-Endo_GEMs-V3976
Genes (26): CTBP2, UBLCP1, MARCO, UGGT1, ZFP90, RHPN1, CD96, SPEN, ZHX2, CAMTA2, RFLNB, FANK1, ICA1, MAN1C1, COL6A3, GNG2, RUFY2, NEK8, SP2, CTBS, CHCHD6, H2AC20, CEP295, PRKAR2A, RCOR1, TTL

Column: pcbi.1010761.s009.xlsx-Endo_GEMs-V3977
Genes (21): OSBPL7, ELP2, CPNE8, CA5B, THAP6, DAB2, IRAK2, MRPL1, CBFA2T2, TYROBP, CRTC2, PITX1, HERC1, LY6G5C, STXBP2, ZNF280C, NOP9, DMAC2L, PODXL, AARSD1, NMT2

Column: pcbi.1010761.s009.xlsx-Endo_GEMs-V3978
Genes (26): ZNF830, USPL1, KAT6B, ANKRD28, SH2B2, KCTD2, CKAP4, RELL2, ZNF641, CAPN10, ANKFY1, TSHZ3, DDHD2, RAB3GAP2, FASTKD5, RAD54L2, WFDC1, WASHC4, TRMT10B, ARMH1, CAVIN2, APOLD1, ASB1, ATP2A3, PPP3R1, CXCL8

Column: pcbi.1010761.s009.xlsx-Endo_GEMs-V3979
Genes (26): SCYL3, GRAP2, DDX10, LRP3, KMT5C, CD1D, MBOAT7, DUSP28, IRF7, MKNK2, HUWE1, BASP1, CPNE2, ZBTB10, IRS2, FAM199X, ZNF451, KIAA0232, TMEM181, NQO1, SENP5, WDR82, SMAD9, DYNLT2, CASP2, MMP9

Column: pcbi.1010761.s009.xlsx-Endo_GEMs-V3980
Genes (23): EML2, MIB1, ZNF780A, CLOCK, ANKRD42, ZNF624, ZNF234, ZNF384, KDM4B, PEX6, ESYT2, CARD11, USP49, FOXO3, GTPBP2, MEX3C, WDR89, UPP1, GSR, RHPN1, CSTA, F5, RIPK2

Column: pcbi.1010761.s009.xlsx-Endo_GEMs-V3981
Genes (22): TCHP, GLE1, IRF2BPL, BCL11A, XYLT1, ZNF615, MROH1, ZNF28, MT1E, TRIM33, SMAD3, RTN1, N4BP3, RNF111, LYPLAL1, MICU2, VPS13A, TNFSF12, MNMIP1, PDPN, DPP8, HCK

Column: pcbi.1010761.s009.xlsx-Endo_GEMs-V3982
Genes (24): RABGAP1, BRD3, GPR82, PCYT1A, LYST, GAS6, INPP5K, HOXD9, GLE1, ST8SIA4, LARP4B, DEPDC5, TBC1D14, LILRB4, ZNF865, PHF21A, PYROXD2, HSDL1, KIF19, SLC15A4, ASNSD1, GPR155, TDRD7, ADA

Column: pcbi.1010761.s009.xlsx-Endo_GEMs-V3983
Genes (24): PHLPP2, C12orf76, CORO1C, CIDEB, SERPINF1, RUFY1, SERTAD2, ZNF525, FGL2, MINDY2, CAMKK2, SLC7A5, ZNF2, SFN, CMTR2, CKB, TMCC3, DHX57, HSPB8, HTT, SMCR8, IL17RA, PCBP3, CEP170

Column: pcbi.1010761.s009.xlsx-Endo_GEMs-V3984
Genes (22): STAG3, UIMC1, CCDC144A, BLTP3A, PIK3CB, BCL11A, ZNF74, SERPINA1, G0S2, ADCY7, IL6R, LGALS3BP, DYNC1LI2, ZNF234, DISC1, HEATR5B, ARHGEF26, IL13RA1, CEACAM21, TRAT1, ZNF84, MYLK

Column: pcbi.1010761.s009.xlsx-Endo_GEMs-V3985
Genes (26): SPRR2E, KMT5B, TLR5, VILL, OTUD7A, FGR, PLIN2, SLFN12, SLC39A8, ZDHHC18, TNFRSF25, CCNK, SCO2, PTPRJ, ZNF773, UHRF2, VAV3, CKS2, SATB1, EBF1, FKBP15, EVI5L, SNX30, PHF21A, FMNL3, LAMC1

Column: pcbi.1010761.s009.xlsx-Endo_GEMs-V3986
Genes (25): OTUD1, PARP16, ZNF684, BST1, ARL17B, ARMC7, PRRC2A, ASPHD2, ABCB4, SLC16A11, NECAP1, EAF1, C3orf38, NPL, SHISA2, IGFBP5, TRIM11, IL4R, ZNF273, H4C5, MOSPD2, FRS3, SEMA4F, PLPP1, ZBTB11

Column: pcbi.1010761.s009.xlsx-Endo_GEMs-V3987
Genes (27): DENND6A, UBLCP1, DMKN, GON4L, APLNR, FOXJ2, BNIP3, TPSB2, ATE1, GNB4, KLHL25, ZFYVE26, S100A7, SPNS3, TUBGCP4, COCH, RNF41, ADRB2, DYRK1A, RDH11, BBS9, AGFG1, IL6, KCTD13, C3orf62, RANBP9, GOLGA4

Column: pcbi.1010761.s009.xlsx-Endo_GEMs-V3988
Genes (25): SSBP2, FCSK, RASSF6, BPIFB1, A2M, EHBP1L1, NLRP12, LAMC2, RB1, DEPDC5, AKR1C2, GTF2IRD2, CYGB, SMNDC1, SAMD9, ASAH1, PUS10, YTHDF3, DYNLT2, DZIP3, BMF, PDE6G, SAXO6, ZNF571, CDKAL1

Column: pcbi.1010761.s009.xlsx-Endo_GEMs-V3989
Genes (26): SPATA6, ACLY, RBM45, MED1, LTN1, SARDH, GSTP1, MAN2B2, RRAD, HGF, MGST1, YTHDC2, ATG2A, RCBTB2, MAP7D3, N4BP2, CCL3L3, ECD, LGMN, ARID1A, NUPR1, IGF2R, MTMR1, ARMCX5, IRF2BP2, RANBP6

Column: pcbi.1010761.s009.xlsx-Endo_GEMs-V3990
Genes (28): ULK3, ZNF14, KDM4B, COX7A1, FHL3, TRAF5, TRIM35, SAMD10, KIAA2013, ARIH2, CCDC32, CDK5RAP1, CTSS, EIF5A2, RPRD2, STC2, POGLUT1, SLC36A1, RNF19B, NPTN, AHNAK2, TMEM158, DDX10, POLRMT, MCM9, COL12A1, TMEM65, ESM1

Column: pcbi.1010761.s009.xlsx-Endo_GEMs-V3991
Genes (24): NIN, DHX37, RAB31, COL18A1, LIMD1, VPS36, SZT2, DDIT4, IRF9, COL8A1, ATP6V1E2, ZXDA, DCP1A, SLC24A1, BTAF1, TAPT1, ADAM17, ZNF48, TIPARP, ITPKB, ST3GAL1, HSPA2, C1QB, RFX2

Column: pcbi.1010761.s009.xlsx-Endo_GEMs-V3992
Genes (28): FHIP1B, EML3, LRFN1, ZKSCAN8, AGO4, TRIM33, SLC7A11, SERP2, UNC13D, GAS1, MINDY2, ARSG, ST8SIA4, CLIC3, NUSAP1, ACTN1, SIDT2, PAQR6, ZNF354B, AFAP1L2, ZNF420, DBT, CXXC1, RFNG, DPP8, MT1G, ADAMTS5, COQ10A

Column: pcbi.1010761.s009.xlsx-Endo_GEMs-V3993
Genes (25): VPS18, OPN3, BACH1, SP2, TMEM191C, PID1, CDK17, GSAP, RNF141, TRIP12, MSMP, ZNF766, ZNF875, ZFAND4, PBX3, CCL28, CENPB, SERPINB5, RBM48, MBOAT7, ZNF703, EPHA4, UBE4A, CNEP1R1, DMKN

Column: pcbi.1010761.s009.xlsx-Endo_GEMs-V3994
Genes (26): ST6GALNAC3, FHIP2B, NDE1, PECR, DZIP3, CDKN2A, STARD3, TBC1D5, EEF1G, DGKE, LGALS7, ZNF641, PPP1R14A, ADAMTS1, AP1AR, NF1, YPEL2, SPSB2, CACNA2D4, ZNF211, RAB4B, ANKFY1, ZNF383, PLA2G6, ZBTB40, FEM1A

Column: pcbi.1010761.s009.xlsx-Endo_GEMs-V3995
Genes (22): MRPL38, LRG1, ANKS3, ACAT1, SLC14A1, CSF3, OTUD7B, HTRA1, TYMS, PRKAB2, SYNJ2BP, CXCL6, PPP1R14A, CGRRF1, ATG9A, S100A9, AQP3, ZNF577, EXOC1, ANKH, PPP1R10, PLAGL1

Column: pcbi.1010761.s009.xlsx-Endo_GEMs-V3996
Genes (25): EPC2, UVSSA, ARRB1, EGR1, INTS4, HNRNPUL2, USPL1, MIB1, RASSF2, ASTE1, UBA1, DPEP2, CACNB1, MT2A, DCUN1D1, BEX3, LTB4R, ABCC10, ATP7A, SERTAD2, ZNF689, ZNF407, CTSZ, NRAS, PRMT2IP

Column: pcbi.1010761.s009.xlsx-Endo_GEMs-V3997
Genes (26): JAK3, RAD51B, TMTC1, ZNF761, AKTIP, CEACAM21, ARMH3, BRCC3, MIA3, OSM, DIP2A, MAFB, SNTB1, PDPK1, CCNYL1, NEMP2, CMTR1, PTER, EML2, PSMA6, MPV17L, LPAR6, PITX1, MICU2, CD68, CEP120

Column: pcbi.1010761.s009.xlsx-Endo_GEMs-V3998
Genes (27): LTA4H, TMEM131, CIART, FAM110A, ATP7A, YTHDC2, SCGB1A1, AQP3, PPM1D, ATG14, FOXP4, INHBA, ZNF577, MAPK14, STN1, ITPRID2, VPS50, FBXL5, CEP170, ACBD4, ZNF267, ADGRG5, ANKMY1, OMA1, AP3M1, EDEM1, RCAN1

Column: pcbi.1010761.s009.xlsx-Endo_GEMs-V3999
Genes (21): PHTF1, ZFHX3, CKAP4, AXIN1, ALDH1A1, SPNS3, MARF1, APOM, COX18, MMAA, HIRA, GTSF1, TDRD3, IQCB1, RNPC3, NFX1, TCEANC, DHX40, PLAUR, RCAN2, NPRL2

Column: pcbi.1010761.s009.xlsx-Endo_GEMs-V4000
Genes (25): TNFAIP2, TRIB3, TMEM260, LIX1L, ZFR, SLC49A3, NPIPB4, SCN1B, FADS3, NBAS, RRAGD, URI1, TMEM161B, TAGAP, FOXO1, VPS45, TM4SF18, APOBEC3F, ANKRD35, DUS2, WDR73, GON4L, GALNT10, ANKRD13A, ZC3H12A

Column: pcbi.1010761.s009.xlsx-Endo_GEMs-V4001
Genes (26): GPR35, PTGER2, ZNF395, PDGFRL, MAN2B1, FST, MYO15B, KRT18, MKLN1, COG3, CCND2, NT5C2, KCTD18, PEX26, CMTR2, DOK3, TAF8, ZNF43, COXFA4L3, KLHL24, PFKFB3, ZBTB7B, CPQ, ARID3B, IPO8, TBC1D20

Column: pcbi.1010761.s009.xlsx-Endo_GEMs-V4002
Genes (23): TLE1, OTUD7B, TMEM158, WDR27, TNRC6A, AEBP1, CSRP2, PTAR1, RBM48, MUC1, NISCH, TYW5, LDLRAD4, SIRPB2, AJM1, PNPT1, RCHY1, RAB27A, RAD51B, CDK6, IRAG1, GAS7, ZNF155

Column: pcbi.1010761.s009.xlsx-Endo_GEMs-V4003
Genes (28): ZNF107, DGKH, TRPV2, NFYA, RFESD, TXNDC11, PXDN, MED13L, GCA, TUBB6, SMAGP, SLC6A14, FLVCR1, BMF, TNFRSF8, STEAP4, NEU1, MSMP, RAB31, RFX2, GSE1, SERPINE2, MAGT1, CCDC174, ACSL1, CASP10, BMPR2, SELP

Column: pcbi.1010761.s009.xlsx-Endo_GEMs-V4004
Genes (25): RTN1, KDM2B, RNPC3, PHF21A, DNAJC13, NPIPA1, HILPDA, RPS6KB1, XPNPEP3, CCL23, ZNF451, RPS3A, MAP3K8, EBI3, ATP8A1, SIRAL2, DRAXIN, INTS8, ZNF552, SLC8A1, PLIN2, FKBP15, NADK, RP2, CCDC180

Column: pcbi.1010761.s009.xlsx-Endo_GEMs-V4005
Genes (24): SHROOM4, RFX7, SMG5, TTBK2, WDR44, ZNF362, LGALS7B, TMEM191B, MMP2, NPEPL1, WDR89, TRIM25, FCER1G, PERP, IL23A, SAP30, BLTP1, PLA2G2A, SYT11, XPO6, IL13RA2, ARK2N, DZIP3, PAQR7

Column: pcbi.1010761.s009.xlsx-Endo_GEMs-V4006
Genes (27): ZFP91, PPM1M, PSAP, SPATA2L, HMOX1, NMT2, WDR6, MON1B, CCDC146, USP51, LYRM9, NUDT16, OGG1, USP9X, STN1, SH2B2, SEC24A, ZNF134, GPBAR1, QTGAL, ZNF644, LYL1, LINS1, TTBK2, DIS3L2, LEMD3, THAP5

Column: pcbi.1010761.s009.xlsx-Endo_GEMs-V4007
Genes (24): BMPR2, CYB5R1, TSC22D1, ALG13, CALML3, ZNF430, BTBD9, MFSD11, RNF122, F8, GSTM3, APOBEC3C, MYL5, LYRM1, RUNDC1, C18orf32, DGCR8, GTPBP2, ZSWIM6, ULK1, GBP3, PARP12, RNASE7, DOP1B

Column: pcbi.1010761.s009.xlsx-Endo_GEMs-V4008
Genes (28): ATMIN, GNG2, SLC9A6, TACC3, IL33, L3MBTL3, CEP162, SH2B3, PRKD3, TLE1, CARS2, ATP9B, TBC1D25, IL1R1, YTHDF3, LAMC1, MLLT11, SLC31A2, TRUB1, SYTL2, MMEL1, ETV7, RNASEK, LRRC37A2, PLXDC1, DENND1A, PXDN, CEP78

Column: pcbi.1010761.s009.xlsx-Endo_GEMs-V4009
Genes (22): HUWE1, ZNF420, SELE, AP3S2, CASD1, ASXL2, NPTN, IP6K1, DFFB, ARL17B, TAF6L, ABCA7, IGF1, FBXO48, GK5, EGLN1, FOXP4, ZBTB49, MGRN1, ALG12, LOXL2, C19orf33

Column: pcbi.1010761.s009.xlsx-Endo_GEMs-V4010
Genes (25): ZCCHC18, CTBP2, TBC1D25, TIE1, MRPL10, TINAGL1, DPP4, USP20, TOPORS, CDAN1, SENP1, ZBTB33, ALS2, ALG6, RBSN, MROH8, SYS1, SRGN, PPM1K, SLAMF7, RASSF7, MARCO, GNA13, ZC3H10, BCAS3

Column: pcbi.1010761.s009.xlsx-Endo_GEMs-V4011
Genes (24): TCAF2, DCTN4, POLK, IER5, KIN, PNPLA2, PIP5K1B, ZNF814, DUSP2, KLF7, GMEB2, LIPT1, GFOD1, STK32C, PLA2G6, IFRD1, SEC24A, METTL3, JADE2, FMO5, CALHM2, ZBTB4, KCTD7, KIAA1328

Column: pcbi.1010761.s009.xlsx-Endo_GEMs-V4012
Genes (28): PRSS27, KCTD21, DLL4, LRRC28, ACP6, SH2B1, CCRL2, ZNF320, GTF2IRD2, COXFA4L3, RANBP9, VPS39, CXCL1, NFKBIB, LRFN1, NEK8, ZNF845, CHD1L, ZNF638, C1QTNF3, HDIP1, PEX6, NLRP12, AKAP11, ZNF292, DIRAS3, SDC2, RRAS2

Column: pcbi.1010761.s009.xlsx-Endo_GEMs-V4013
Genes (25): ITM2C, NBPF14, CHRNE, ZNF430, ATP10A, MNT, CTCF, ARHGEF6, RAPGEF1, PRIMPOL, CLEC16A, VCPIP1, MMP9, ELK4, FAXDC2, FCHSD2, UBXN2B, CD52, PYROXD2, DUSP18, ATG16L1, KLF4, MIB1, REC8, TFDP2

Column: pcbi.1010761.s009.xlsx-Endo_GEMs-V4014
Genes (24): HNMT, PRPF18, MLLT11, CA2, ZNF646, SGPP1, ZNF507, QRICH1, CES4A, ST8SIA4, FCGR1A, ZNF74, SHD, NEXN, SIN3B, RIPK2, ZNF592, CIART, EXD3, RPS6KA4, HIPK3, LY86, POGK, ITPKB

Column: pcbi.1010761.s009.xlsx-Endo_GEMs-V4015
Genes (26): TUBGCP6, ARRDC4, MMP2, TRIM5, LPGAT1, GPR146, SOAT1, CD4, ZSCAN5A, GSE1, SH3YL1, CCR10, IFI30, FBXO33, RNASE6, SCLT1, ABCA1, ORC2, GFOD1, BCAS3, EFR3A, RARRES2, CXCL12, SESN2, BRSK1, ZC3H6

Column: pcbi.1010761.s009.xlsx-Endo_GEMs-V4016
Genes (25): SFSWAP, NR4A2, SNCG, ORC2, KRT6C, TRAFD1, ZNF592, PARP4, MTMR12, SNRK, ACAD8, TRAPPC8, MSH3, MT1F, MICA, PSPC1, B4GALT1, YJU2B, METTL17, ADCY7, AKAP11, ETV7, PREX1, LRG1, TNPO3

Column: pcbi.1010761.s009.xlsx-Endo_GEMs-V4017
Genes (26): NCK2, ZNF43, CKS2, LILRA4, HBB, SPOCK2, TMEM86B, SAA1, ABAT, HOMER1, DCAF15, ZNF721, PHF8, CARF, TUBB, PER1, FASTKD5, PASK, TRAK2, CLDN14, PGAP3, ARAP3, STXBP2, DST, CAMTA2, PBXIP1

Column: pcbi.1010761.s009.xlsx-Endo_GEMs-V4018
Genes (27): KLHDC10, ANKRD36B, CPQ, TVP23C, MLLT3, HOXD8, APOBEC3C, CRACR2A, DAGLB, S100A4, ABCA5, KIZ, TNXB, CDK6, BRPF3, TPP2, FAM110A, NKAPD1, SLC49A3, MAU2, ITPR2, QRICH1, MICB, PPTC7, APMAP, SLC14A1, MXI1

Column: pcbi.1010761.s009.xlsx-Endo_GEMs-V4019
Genes (24): PTCD3, PTGES, FRZB, KANSL1, PTPRG, AEBP2, AHR, GPAT3, RBM47, ALG13, TTC21B, UBLCP1, P4HTM, INPPL1, ARHGAP18, RIPK3, PXN, KPNA6, MADD, TAB2, ATP8A1, DNAAF2, DCP1B, AHNAK2

Column: pcbi.1010761.s009.xlsx-Endo_GEMs-V4020
Genes (28): ZFPM1, KCTD13, AREL1, SUSD6, PPIP5K2, LMO2, TNFSF10, PDE12, NXPE3, KCNE1, EIF3C, H2AC8, CCNG2, MRPL53, TRIM41, MAPK11, ABCB7, IRAG2, HGS, DNAJC16, BLOC1S3, BEX3, SEMA7A, ZBTB1, FAM221A, MAFF, ZNF253, BICD1

Column: pcbi.1010761.s009.xlsx-Endo_GEMs-V4021
Genes (22): LAMB1, SNX18, SLC17A5, NADSYN1, CDK17, RAPGEF6, HSPA1L, PIK3CD, IFRD1, RAPGEF1, PBX3, PRKCH, MTMR11, TSC22D1, NOTCH1, ADAM15, CTSO, AKAP8, DSC2, CDKN2A, TSPAN7, FHIP2A

Column: pcbi.1010761.s009.xlsx-Endo_GEMs-V4022
Genes (26): ANKRD36, ALDH3B1, LAMC1, KRT15, LIMK1, ZNF544, SP4, RGS3, KANSL1L, SMAD9, MTSS1, PANK3, GALK2, DYNC2I1, INTS3, CEPT1, LTF, C12orf60, IL4I1, SUPT6H, ZMYND8, OTULINL, LMO7, UBE2V1, ZNF441, SEC31B

Column: pcbi.1010761.s009.xlsx-Endo_GEMs-V4023
Genes (21): POLI, TTPAL, HERC2, NEK8, PLBD1, ERN1, KLHDC1, ITPKB, SECISBP2L, HEY1, CFAP20, PPM1A, PLPP3, GNS, C1QA, FDXACB1, MYBL2, DCAF15, NAA25, MAP1LC3A, MIGA1

Column: pcbi.1010761.s009.xlsx-Endo_GEMs-V4024
Genes (26): FGR, BRAF, GALT, MMD, ZXDC, FAM184B, LRRC69, CIPC, LY6G5C, FXYD1, TCF20, TRIB2, PRMT7, INPPL1, STRN, PPP1R3E, BRD3, MDFIC, BNIP3, SNN, SUPT20H, ATXN1L, DSC2, LCAT, LAMB2, STN1

Column: pcbi.1010761.s009.xlsx-Endo_GEMs-V4025
Genes (26): LTO1, DHX38, TUBGCP4, ZNF142, VPS41, ALDH1A3, MTMR9, NAA30, KIF1B, SULT1A1, IFIT5, NBPF15, WWP1, CPLX1, NAPB, BDP1, CD8B, DOCK9, NUPR1, SFXN3, UBE4A, ALDOC, ZKSCAN3, GATAD2B, ZXDC, PERP

Column: pcbi.1010761.s009.xlsx-Endo_GEMs-V4026
Genes (25): ZMYM3, FAM193B, KCNMB3, ZNF28, APPL1, DISC1, SLC39A8, DGCR2, KIR2DL1, VRK3, NDE1, MIEF1, MICAL1, GPR34, MFGE8, FRS3, NAMPT, GGT1, NCALD, NCBP3, HOMER1, AMFR, ALOX5, RUNX1T1, MYO1F

Column: pcbi.1010761.s009.xlsx-Endo_GEMs-V4027
Genes (25): ADPRM, PRDX1, STAG1, HCFC2, RUBCNL, SFSWAP, ZNF319, PPFIA1, ASPHD2, CDK11B, TMEM100, CREM, RHBDD1, TYK2, ABHD2, CPNE8, FAAP100, PTX3, KLRG1, ZNF775, FRYL, PCLAF, SHROOM4, ADAMTS2, AKAP12

Column: pcbi.1010761.s009.xlsx-Endo_GEMs-V4028
Genes (25): CTSO, PIGA, ZNF234, TRIM23, STIM2, A2M, TM6SF1, STK38, FBXL17, SNTB1, MAN2A2, SULT1A3, ZNF568, HEY1, STATH, CSNK1G3, TRIM59, ALKBH6, AVL9, MSI2, TMEM88, GPX2, ZC3H4, ZNF585A, SLC25A24

Column: pcbi.1010761.s009.xlsx-Endo_GEMs-V4029
Genes (25): GNAQ, TOR1AIP2, NICN1, REL, ARMCX4, SEZ6, TRPS1, CACNA2D4, MON1B, PPP1R15B, DOCK9, CYP4V2, KMT2D, ASPSCR1, PLAGL2, SLC36A4, GPNMB, POU2F2, KIAA2013, OGG1, TM7SF2, PSTPIP2, ZNF276, HTT, TNFAIP3

Column: pcbi.1010761.s009.xlsx-Endo_GEMs-V4030
Genes (25): HEATR3, SGIP1, XRN1, ZNF638, POLI, CKS2, AGA, PHC3, GON4L, PLAC8, CAVIN1, KRT19, ADAP1, RBM12, CRTC2, XPC, ADA, TMEM40, KAT8, PPM1K, METTL15, CUTC, NIBAN1, GATAD1, PPP1R21

Column: pcbi.1010761.s009.xlsx-Endo_GEMs-V4031
Genes (25): MCM3AP, RALGAPB, HEG1, RPS6KA4, LILRB4, ADGRG1, MAML1, MICAL1, TBC1D4, CLASP2, CATSPER1, TGFBR1, NR5A2, TTL, NBPF11, ACADSB, MTRFR, PCDH12, LMBRD2, KLHL17, SH3TC1, LYZ, PFN2, SETD2, RAD9A

Column: pcbi.1010761.s009.xlsx-Endo_GEMs-V4032
Genes (24): MAP2K6, OTUD1, TSPAN1, CD248, RBM14, PILRB, CAMK2G, KCTD20, NPRL3, PDE4D, KRT18, BAZ2B, CHFR, BTN3A3, TBC1D19, STK32C, ATP6V0A1, S100A4, TBC1D24, RMND5A, PCBP3, OSBPL7, GZF1, MGP

Column: pcbi.1010761.s009.xlsx-Endo_GEMs-V4033
Genes (24): KDM4B, EFR3A, SMCHD1, TACSTD2, DTX3L, DIRAS3, RFLNB, ZNF524, RAD1, RNF4, SERP2, SDCBP2, S100P, PBRM1, IQSEC1, AIF1, ZSCAN18, GPAT3, UXS1, FBN2, AKAP11, OLFML2A, TNPO3, SGMS2

Column: pcbi.1010761.s009.xlsx-Endo_GEMs-V4034
Genes (26): NDST2, DCUN1D1, RC3H2, NIN, SLC35E3, SRGAP2, DCTN4, TMEM154, TECPR1, CYSLTR1, PAPOLG, ARID1B, NOL12, ZNF736, DYNLL2, B3GNT7, GNB5, DOP1B, PPP1R3D, KIR2DL4, DKK1, RDH5, NBEAL2, ESR2, CPVL, RGS2

Column: pcbi.1010761.s009.xlsx-Endo_GEMs-V4035
Genes (27): RFLNB, PHF3, ZNF16, DUSP14, PROSER3, RCOR1, CTBP1, ITGA5, STX16, CXCL2, TGM1, SMYD4, CAPN3, STRN4, NIBAN3, FBXO46, ACLY, SDR42E2, USP19, CBR4, HTRA3, ARRB1, GCLM, KLHL24, C9orf72, MARK2, CXorf65

Column: pcbi.1010761.s009.xlsx-Endo_GEMs-V4036
Genes (24): RRAGD, NHERF2, IGFLR1, POM121C, DTX3, IL23A, TRIP12, DPEP2, REL, BDP1, RANBP10, SCN9A, RASA3, FBXO41, MYL5, TNIK, TMEM45A, FXYD2, MRC1, ZNF615, PPWD1, MAD2L1, CITED2, TMCC3

Column: pcbi.1010761.s009.xlsx-Endo_GEMs-V4037
Genes (25): SAMTOR, POMC, DKK1, TRMT6, LRRC7, SHPRH, MMP1, ZNF100, MYADM, USP53, MTERF2, DCP2, UBLCP1, TUBA1C, CCDC174, ZNF587, RAB11FIP1, NBPF19, CCNB1, MIIP, S100PBP, KPNA6, KSR1, LEAP2, TSLIG3C

Column: pcbi.1010761.s009.xlsx-Endo_GEMs-V4038
Genes (25): ZBTB1, ZSWIM1, SPTSSB, KDM4B, ATP13A2, PERP, WDR54, NFATC2IP, SYNJ1, ECE1, ATP2A3, NPC1, STARD3, LYRM1, ZNF799, DGAT2, MIEF1, ZNF234, USF1, LETMD1, HEY1, RELCH, ZNF845, EXOC2, DUSP1

Column: pcbi.1010761.s009.xlsx-Endo_GEMs-V4039
Genes (25): SAMD10, PTP4A3, DDX51, RAB33B, CAVIN1, RRN3, DTNBP1, TAB3, ALG6, CNOT11, NHLRC4, CD86, CD302, DAAM1, NEMP2, CCL4, ZNF451, SNAPC1, CCN5, RIN2, SLC38A10, CHST15, HDAC4, MANBA, ZNF320

Column: pcbi.1010761.s009.xlsx-Endo_GEMs-V4040
Genes (25): SENP3, RAB24, ZC3H10, LYRM7, MFSD8, LTF, ZNF7, ABHD3, ACLY, ITPRIP, GPNMB, ENTPD1, PDZD8, NPTN, HMGCS1, KIF3A, PXN, IRAK3, APOL3, ZMYND11, KCTD13, SLC2A1, SETD1B, ZNF347, ZNF564

Column: pcbi.1010761.s009.xlsx-Endo_GEMs-V4041
Genes (23): SGSM2, PPP1R3E, BBS9, RECK, FAM76B, TMSB15B, BEX5, FBXL3, CXCL12, XPNPEP3, HSPB1, VWF, BPGM, ZNF320, NQO1, ZNF92, PRMT9, RMND5A, ZNF121, NMT2, TAGAP, TLR2, STX11

Column: pcbi.1010761.s009.xlsx-Endo_GEMs-V4042
Genes (26): DGKA, GASK1B, TENT4A, ZNF439, SC5D, ARAP2, APPL1, DCAKD, H1-4, KCTD20, CLEC4A, CCL5, EXOC1, RSKR, AGAP9, ARL14EP, ZNF784, BTK, PPP1R16B, NNMT, MS4A6A, ARSA, STRADB, RESF1, KMT5C, TBCD

Column: pcbi.1010761.s009.xlsx-Endo_GEMs-V4043
Genes (22): ALPK1, ARRDC3, ZNF75D, GDF11, LAPTM4A, SHPRH, RNF169, FHL3, GPAT4, RXRA, TSHZ1, OAS2, ADAMTS1, H2AC20, ORMDL3, RARRES1, RPRD1B, RBM48, KLHL8, ZNF550, FNDC1, ITIH5

Column: pcbi.1010761.s009.xlsx-Endo_GEMs-V4044
Genes (27): CACUL1, HDAC4, CPSF2, TYROBP, SETD7, IRAG2, DMGDH, ZNF33A, SEMA4F, SRRT, GTPBP1, CSF2RA, METRNL, POC5, EMCN, CCL4, RLN2, PPP1R12C, NOCT, HIPK1, KMT2B, SNED1, CH25H, SRGAP2C, ASGR1, GAB1, TUT1

Column: pcbi.1010761.s009.xlsx-Endo_GEMs-V4045
Genes (26): SNAPC1, CLEC11A, SERPING1, PIK3CB, SMARCA2, ABCC1, CAPN15, PSTPIP2, APOD, PF4, SH3TC1, GDF10, NCOR2, EPHB6, ARAP1, CTSZ, S100B, TTL, SLC8A1, ELL2, TYW1B, PARP12, GTF2IRD2, NVL, CCDC180, ZNF280C

Column: pcbi.1010761.s009.xlsx-Endo_GEMs-V4046
Genes (24): NPHP3, USP19, N4BP1, SEZ6, MMP2, ZNF83, MRI1, SCN9A, ZNF398, UBXN7, KPNA6, SIDT2, MS4A6A, DPP8, TMED5, FANCB, ZNF124, HERC6, ZNF256, ABCA4, BLTP3A, ZNF626, ZNF107, RCBTB2

Column: pcbi.1010761.s009.xlsx-Endo_GEMs-V4047
Genes (26): NKAPD1, PSTPIP2, ZSCAN5A, SLC24A1, MTREX, ITGB8, CCNY, NF1, NCK2, MAP2K4, AHR, ATP8A1, CYBB, PPWD1, METTL4, ZIK1, NLK, ZNF814, RSAD1, NAGA, ZNF75D, MAP4K4, L3MBTL4, SCYL3, PBRM1, BCL11A

Column: pcbi.1010761.s009.xlsx-Endo_GEMs-V4048
Genes (27): ZNF529, CENPL, INAFM1, KANSL3, RRM2B, GRAMD1B, ZNF701, NKD2, LAMB3, SH2B2, USP32, TNS2, EMSY, HGF, ZDHHC2, PTAR1, SCYL2, XPNPEP3, PRR5, PDE6G, TRIM5, HIF1AN, CHML, PLEKHF2, MXD1, CD9, FEZ1

Column: pcbi.1010761.s009.xlsx-Endo_GEMs-V4049
Genes (25): OXR1, C17orf67, LCOR, F8A3, DIP2A, SLMAP, ECHDC2, UBE2Q1, CEP162, TNFSF4, ITFG1, PCID2, CD302, ZKSCAN8, DCAF16, UBE2V1, ATP7A, SF3A1, PIBF1, EMILIN1, TMEM131, MBOAT1, KIAA0040, EMILIN2, ENTPD1

Column: pcbi.1010761.s009.xlsx-Endo_GEMs-V4050
Genes (25): FIZ1, ZNF566, PLPP3, DCAKD, TMEM204, SLC8A1, RNF220, ALDOC, BCL2L1, CEP192, STXBP4, MTMR4, GFOD1, USP33, CUL4A, CRYZL1, NBPF14, ZDHHC21, RETREG3, CES4A, TP53INP1, GLMN, MEF2D, TNFRSF8, MYL11

Column: pcbi.1010761.s009.xlsx-Endo_GEMs-V4051
Genes (27): EXOC8, TAOK2, OGFRL1, FAM193A, AGFG1, QRSL1, MRPL1, IL6R, LDB2, ZNRF2, JAG1, HCFC1, CCDC18, VCPIP1, PROB1, MCPH1, VPS33B, STS, DCTN4, TBKBP1, TRAK2, BANP, POLR3A, ZNRF1, LHFPL6, SCPEP1, ARAP2

Column: pcbi.1010761.s009.xlsx-Endo_GEMs-V4052
Genes (23): CFD, FBN1, IRAK2, DPP4, MTA2, ZFHX3, FAAP100, DSC2, NR2F1, BTBD7, OGFRL1, LRIG2, LEPR, H4C5, ZNF333, NAALADL1, RAB11FIP1, ETNK1, TACC3, PHLDA1, PMEPA1, PANK4, TRPS1

Column: pcbi.1010761.s009.xlsx-Endo_GEMs-V4053
Genes (26): EXOG, NEK7, KIF20B, OGT, POLI, TET3, KRT6C, CEMIP2, HELLS, PRKCD, STXBP4, SAMD8, MNT, BCAS3, ZNF317, GTPBP10, ZNF26, LMBRD2, MEF2A, TCOF1, FOXO4, CDK1, ATP11A, MCM7, ZNF764, ACTA2

Column: pcbi.1010761.s009.xlsx-Endo_GEMs-V4054
Genes (26): CHMP7, SUPV3L1, N4BP2, ZBTB25, DYNLL2, YLPM1, TATDN2, ZNF222, VWA1, HILPDA, IL1RAP, ZNF317, BGN, CKB, DPYSL2, P4HA1, GPR65, AP1G1, PYROXD1, ZNF398, ETV2, HAGHL, ABLIM1, PDP1, H3C10, LRIF1

Column: pcbi.1010761.s009.xlsx-Endo_GEMs-V4055
Genes (24): RAB11FIP2, CUTC, SEC31B, ANKRD36, FAM117A, HNRNPUL2, TRAFD1, SETD7, C1QTNF3, C12orf75, CD83, POLL, PDS5A, PREPL, TLE4, SLC60A2, RBL1, SCIMP, TMEM143, KIF22, MYO1F, ZNF799, RIPK2, FAM193B

Column: pcbi.1010761.s009.xlsx-Endo_GEMs-V4056
Genes (26): HBEGF, ZBTB10, TNFRSF10D, GBP3, WDFY1, ZBTB21, SPTY2D1, SPARC, MPZL3, ZNF18, LIMD1, LIMA1, PIK3CB, TTC31, SOCS7, FBXO46, TLR5, SETD2, ARHGEF3, GPR82, MTMR3, ALDH1A1, DPF3, KBTBD11, STX17, PCYT1A

Column: pcbi.1010761.s009.xlsx-Endo_GEMs-V4057
Genes (26): IGIP, NRP1, SPNS2, ELP2, BBS2, KRT14, TTC21B, MED1, KDM2B, AMPD2, ACACB, FBXW11, SPIN4, CTSZ, APOBEC3A, TREM2, COX18, COCH, ZSCAN26, DSC3, SMAD4, CCND2, PPOX, WASHC2C, PIK3CG, NAA30

Column: pcbi.1010761.s009.xlsx-Endo_GEMs-V4058
Genes (27): RHOB, MAP1B, ZNF251, CEPT1, ZBTB1, CHSY1, USP21, CHKB, BCDIN3D, ZNF726, ZNFX1, IGSF22, ZCCHC2, ENGASE, DDX3Y, AP4E1, BGN, ZNF184, SHISAL2A, TMEM158, NFYA, EXOC3, IL17RA, CCDC3, SFRP4, ULK1, AGO1

Column: pcbi.1010761.s009.xlsx-Endo_GEMs-V4059
Genes (25): TNC, TCAF2, CHSY1, ELN, PHF6, UPF3B, ATP11B, ABCA4, LCN2, CABIN1, ZNF875, SLC15A4, STRN3, RNASEK, AEBP2, MSL1, MYO7A, SERAC1, PGGT1B, WFDC2, MPPE1, ATG2A, DSTYK, CATSPERG, RNF220

Column: pcbi.1010761.s009.xlsx-Endo_GEMs-V4060
Genes (23): ARID1A, RHOT1, TTC39B, OSGEPL1, DNAAF1, RPA4, TCFL5, CNNM2, SMCHD1, SIRT1, PGGT1B, TRAFD1, NHERF2, FBRS, BIRC5, ITPR1, BTN3A1, GALNT6, TIMP3, BCL11A, KLHL25, CSF2RB, TET3

Column: pcbi.1010761.s009.xlsx-Endo_GEMs-V4061
Genes (28): RALGPS2, NXPE3, TBKBP1, HIC2, SGF29, ZNF420, PNP, ATG13, FAM219B, RMDN2, RNF111, CENATAC, NQO1, AQP3, MCM7, PXDN, INO80D, PIK3R3, NICN1, FAM169A, ZNF880, ZNF274, TEP1, BCL2A1, RAD17, VPS13C, IL4I1, CUX1

Column: pcbi.1010761.s009.xlsx-Endo_GEMs-V4062
Genes (26): CENPV, PGF, ZDHHC1, COL15A1, CD300LF, OCEL1, FAM78A, MAGIX, SERPING1, C2orf68, ZBTB7B, NOCT, LYN, ZDHHC21, ADM, AEBP2, EPB41L3, SC5D, STAT5A, SLFN12, ABHD18, CPE, CLEC4G, EXOC2, ANKFY1, SHC1

Column: pcbi.1010761.s009.xlsx-Endo_GEMs-V4063
Genes (21): AKAP5, SARM1, PIM2, TYK2, SRGAP2C, ZC3H4, SMARCC2, SPEN, VPS50, PLPPR2, GLYR1, TMEM41B, SNAI1, SLC43A2, STAM2, CALML5, SEC23A, ANKMY1, CHST15, NSMAF, MON2

Column: pcbi.1010761.s009.xlsx-Endo_GEMs-V4064
Genes (24): SDR42E2, C12orf75, NINJ2, PDP1, CEP85L, RELT, BLK, MAP3K3, FBXO31, LAT2, ANKFY1, VPS26B, PITPNM2, TIAM1, H2AX, RLF, AKAP5, NUP50, TMEM127, GPALPP1, HMG20A, DKK1, ERO1A, OLFML3

Column: pcbi.1010761.s009.xlsx-Endo_GEMs-V4065
Genes (27): LPGAT1, SDE2, RHOQ, SLC38A12, SYNPO, ZNF624, ZNF41, RSAD1, RENBP, CENPV, ASTE1, HMGCR, ING1, USP9Y, CLCN7, ZNF775, LEF1, PNPLA6, TYMS, CFAP20, EGFL7, CBFA2T2, DUS2, MAU2, INTS8, STS, PPM1A
